Paper: PMC8566053
Gene lists read by software from the paper's tables and supplementary files (Rummagene). Names were converted to human gene symbols, whatever the organism studied; row order is not kept.

Column: ECAM2021-1464027.nxml--Target
Caption: the top 10 key target proteins are screened out. The results are given in **Table 2**  Key targets of the lotus leaf weight loss PPI networkAkt1IL6TP53VEGFACASP3JUNMYCEGFREGFMAPK8
Genes (9): JUN, EGFR, EGF, MAPK8, VEGFA, IL6, CASP3, MYC, TP53
